Paper: PMC7443005
Source: Rummagene, which extracts columns of genes from supplementary tables. Genes are given as human symbols even where the study used another organism, and not in the table's order.

Column: 2652756.f1.docx-1-Symbol
Caption: Two tables were contained in our supplementary material file; the contents of the two tables were TCDD and Aroclor1254 co-exposure-regulated miRNAs and their association with diseases and modulation of component expression of the atherosclerosis signaling pathway in ApoE−/− mice coexposed to TCDD and PCBs  Click here for additional data file
Genes (12): CD36, COL18A1, CXCR4, ICAM1, IL1RN, LPL, MMP13, MMP9, MSR1, PLA2G12A, PLA2G7, TNFRSF12A
